Paper: PMC9984628
Gene lists read by software from the paper's tables and supplementary files (Rummagene). Names were converted to human gene symbols, whatever the organism studied; row order is not kept.

Column: 11302_2022_Article_9840.nxml--Purinergic_receptors
Genes (8): P2RY12, P2RX3, P2RX4, NT5E, ADA2, P2RX7, P2RY2, P2RY6
